Paper: PMC10604801
Gene lists read by software from the paper's tables and supplementary files (Rummagene). Names were converted to human gene symbols, whatever the organism studied; row order is not kept.

Column: 40001_2023_Article_1420.nxml--Gene
Caption: and reverse-transcribed into cDNA according to the preset steps. The real-time PCR reaction system (**1**)  Primers of genes related to endoplasmic reticulum stress pathway used in experimentsATF4ATF6Caspase3CHOPGAPDHGRP78HSP90B1IRE1αPERKEIf2α1
Genes (7): ATF4, ATF6, DDIT3, EIF2AK3, GAPDH, HSP90B1, HSPA5
